Gene lists read by software from the paper's tables and supplementary files (Rummagene). Names were converted to human gene symbols, whatever the organism studied; row order is not kept.

Genes (61): ABCA6 ABHD4 ADAMTS2 AFF1 AGRN AIPL1 AKIP1 ALPI BAIAP2L1 BICC1 CACNA1B CCT5 CEND1 CFAP74 CSNK1A1 DBH DHX34 ELF1 EYS FAM110B FBXL18 GATB GLIS3 IGFN1 KANK2 KAT6B KNL1 LRFN1 MAGI1 MAP3K10 MCPH1 MDGA1 MYO15A MZF1 NLGN3 NLRC5 NOTCH2 OGFR OLFML2B OVCH1 PCDH7 RASSF9 RBPMS REV1 RNF150 RPH3A SATB1 SERPINI1 SLC35E2B SLC6A1 SMC5 SMIM24 TCTN2 TRDN UGT2B4 XKR4 ZNF148 ZNF273 ZNF506 ZNF552 ZSCAN5A
Column: tp-12-05-827-supplementary.pdf-1-Gene

Genes (63): APBA3 ARHGEF26 C3orf70 CHSY1 CNGB1 COL18A1 CWH43 CYFIP1 CYSLTR2 DAZAP1 DFFB DLG2 EIF2AK1 ENDOG EPHA2 ERN2 FARP1 FAT2 FOXO3 FREM1 GALNT9 GATA3 GLI3 GPAM GRIK1 GRM6 GYS2 HAS3 HOXA13 HPGDS IGF2BP1 IRX1 MAP2 MMAA MUC16 MXRA5 MYBPC1 MYH4 MYH7 OR2L2 OR5D14 OVCH1 PIWIL1 PNPLA5 PRDM5 RUNX1T1 SCN1A SIN3B SLC45A4 SP7 SPATA19 ST18 SYPL2 TENM2 TENM4 TNC TSNARE1 TTN UROD VPS18 ZEB2 ZNF503 ZNF536
Column: tp-12-05-827-supplementary.pdf-2-Gene

Genes (62): ADAMTS12 AGRN ALDOB ANKRD2 APOA4 ASB7 BOD1 C4B CCDC33 CCDC91 CCN1 CCSER1 CHMP4C CMYA5 DGKD DNAH8 ERC2 EXTL3 FAM120C FSIP2 GAL3ST1 HMCN1 IL18 INTU KAT6A KCNA10 KIF5C KRTAP5-3 LAMB1 LGI2 LOXL1 MAJIN MUC4 MYO16 NBPF1 NEIL1 NKD1 OBSCN PCDHB11 PDLIM5 PER2 PITX1 POTEE PPL PRSS23 PTGES2 PTPRJ RFPL4A RTL5 RYR2 SEC61A2 SEMA4F SNAP25 SORCS3 SRL TBC1D30 TEKT4 TPM1 UBA2 USP17L20 ZNF526 ZNF880
Column: tp-12-05-827-supplementary.pdf-3-Gene

Genes (58): ACAN ADGRV1 ANKFN1 ATP12A BIN3 C6 CGAS CHRM2 CLCN6 CNBP CYP4F22 DDX11 DLK1 DNAH3 DSE DYNAP ERG FAM229A FARP1 FBN1 FLNC FMO1 GCLC HEATR1 HYDIN IFNL2 IRF5 KCNA10 KIF2B KLHL18 KMT5A LAMA1 LUZP1 MGAM NARS1 NEBL NOL4L NPFFR2 NUP205 NWD1 OTX2 OXGR1 PABPN1 PAK5 PGGT1B POFUT2 ROR1 RPTOR SALL2 SDK1 TANC2 TECTA TLCD3A TLL1 TMEM132D TNPO3 WASF3 ZNF208
Column: tp-12-05-827-supplementary.pdf-4-Gene

Genes (55): ACACB ACTR8 ADAM21 AKNAD1 ARNT2 CCDC120 CCDC40 CCDC88C CDH12 CDH2 COBLL1 CPXM2 CRAMP1 CREB5 CTNND2 CYFIP1 DNAH8 EGFR ESYT3 EYA1 FAM47A GDNF GNB1 HAPLN4 HRNR HS3ST6 KCNB2 KCNH5 KCTD4 MTOR MUC4 MYO9A NELL1 OR5M10 PCDH11X PCDH15 PDE2A PLEKHG2 RAI2 RAPH1 SLTM SPEM2 STEAP3 STRA6 TAF1L TBX22 TDRD9 TMEM11 TTN UNC80 USP54 XIRP2 ZNF275 ZNF462 ZNF770
Column: tp-12-05-827-supplementary.pdf-5-Gene

Genes (62): AASDH AMDHD1 ANKRD27 BLM CACNA1B CACNA1G CORO2B CPAMD8 CSMD3 CWC27 DMRTB1 DOK3 DSG3 F11 FAM135A FAT3 FGD1 FGD2 FGFR1 GIMD1 GRIK4 GRIN2B H2AC11 KCTD14 LANCL3 LCE1E LMNTD1 LY6D MBTPS1 MDGA2 MINDY4 MUC4 MYO9B NCAPH NETO1 NLGN1 NUDT15 OR10K1 OR11H2 OR12D2 OR8D1 OSBPL11 PCDHGA12 PMS2 PRAMEF1 PTPRF QRFPR RASGRP2 SCN1A SERPINB11 SLC7A7 SMAD9 SOX3 SPATA6 STX11 TBC1D30 TNXB UNC13C VSX2 ZNF181 ZNF41 ZNFX1
Column: tp-12-05-827-supplementary.pdf-6-Gene

Genes (62): ABCC8 ABHD2 ADCY5 AP5Z1 ASTN1 CCNA1 CD109 CLDN18 COL19A1 COL6A3 DAAM2 DNAH7 DST EAF2 EFEMP1 FAM81A FER1L6 FRMPD4 GRM8 HMBOX1 HNRNPM HTR3A IGSF22 INSYN1 ITPRIP KCNH8 KCNU1 KRI1 LRIG3 LY75-CD302 LZTS1 MACC1 MEF2A MTCH2 MTERF1 NCOA1 OR2M3 ORMDL1 PCDH8 PDZRN3 PLCG1 PRR32 PTCHD1 QPCTL RBBP6 RGPD3 RNF39 SACK1H SALL1 SETBP1 SHANK2 SPATA7 SPIN3 SPTAN1 TMEM132E TUBA3C VGF WNK2 XPR1 ZMYM2 ZNF541 ZNF732
Column: tp-12-05-827-supplementary.pdf-7-Gene

Genes (58): ALKBH7 ARHGEF33 BAIAP2L1 DCPS DDX54 DHRS7C FABP1 FAM47A FAT3 GABRB3 GATAD2A GCDH H2AC21 HLA-DQA2 IFI16 ITGA2B IWS1 KATNA1 KLF1 KRT14 KSR1 MUC17 MUC4 MYCT1 NBEA NCAM1 NEXMIF NOL4 NOTCH3 OR10Q1 OR13C8 OR51I2 PDS5B POM121L12 PRAMEF4 PRKD1 PTPRT QRFPR RNF224 RUNX3 SI SLITRK4 SORBS2 SPEG SPIRE1 STRADB SYCE2 TINF2 TJP1 TTN UBC UTY VPS13D VWF WNK3 WNT7A ZNF709 ZNF804B
Column: tp-12-05-827-supplementary.pdf-8-Gene

Genes (59): ACE ACSS3 ADAMTS8 ANKRD45 ASZ1 BRINP3 CHRM2 CKAP5 CSMD3 CTBP2 CUL4A DHX38 DPYSL4 DUS3L DYNAP EEF1A2 FRMPD3 FSIP2 GNAS GRHL3 HBB HFE KIR3DL3 KMT2D LAS1L LRATD1 MPDZ NLGN1 OR51E1 PALD1 PATJ PCDHGA1 PGLYRP2 POTEH PRSS54 PSG9 RBM45 REPIN1 RFC5 RIPK4 RPS6KA2 RTL10 SNX29 SORL1 SPATA31E1 SPATA31F1 TAL1 TBC1D10A THBS1 TNR TRMT5 TRPM8 TTN UBE2J1 UBE3C VWA2 ZMYM1 ZNF385D ZNF626
Column: tp-12-05-827-supplementary.pdf-9-Gene

Genes (24): APBB3 APOBEC3F ATP11C CDC27 DOCK5 DPH7 FAH FBXL8 IRS1 KRTAP10-2 MBLAC2 MTUS1 MYH7 NHSL1 PIR ROBO3 ROR1 SHISA7 SKAP1 SRRM3 UBE2D3 ZFHX4 ZHX1 ZXDB
Column: tp-12-05-827-supplementary.pdf-10-Gene

Genes (15): ATP2C1 BRAF CDKN2A CEBPA FLT3 IKZF1 JAK2 KMT2A KRAS NOTCH1 NRAS NSD2 PAX5 PTPN11 WT1
Column: tp-12-05-827.pdf-3-Disease

Genes (8): IKZF1 IKZF3 JAK2 KRAS NRAS NSD2 PAX5 TP53
Column: tp-12-05-827.pdf-7-Potentially_deleterious

Paper: PMC10248931
